Source: Rummagene, which extracts columns of genes from supplementary tables. Genes are given as human symbols even where the study used another organism, and not in the table's order.

Genes (8): IFIH1, NOD2, RIGI, TLR2, TLR3, TLR4, TLR7, TLR8
Column: fncel-15-670298.nxml--Receptor
Caption: to dsDNA, do not differentiate these nucleic acids (Roers et al., 2016). The PRRs (**Table 1**)  Pattern recognition receptors (PRRs) with presence in microglia: recognized viruses and ligandsTLR2TLR3TLR4TLR7TLR8RIG-INOD NLRP3NLRC2MDA5

Paper: PMC8240959
